Source: Rummagene, which extracts columns of genes from supplementary tables. Genes are given as human symbols even where the study used another organism, and not in the table's order.

Genes (7): IKBKB, IRAK4, MAP3K7, NFKBIA, RELA, TLR4, TRAF4
Column: FSN3-13-e71139-s004.docx-0-SAMPLE

Genes (14): AKT1, BCL2, EGFR, ESR1, IL10, IL6, JUN, MMP9, MYC, NFKBIA, PTGS2, RELA, TNF, TP53
Column: FSN3-13-e71139-s004.docx-4-Target_Name

Paper: PMC12560106
